Source: Rummagene, which extracts columns of genes from supplementary tables. Genes are given as human symbols even where the study used another organism, and not in the table's order.

Genes (220): ITGA6 SP100 SORT1 FYN PMAIP1 TNFRSF1B IL33 CASP8 APPL1 DEDD PPP2R1B RELA SERPINE1 MAL IFI6 ZC3HC1 UNC5B IFNG BMP4 FGA BCL10 DDX3X CD70 NRP1 SCG2 PARP2 ATF3 SRC CIB1 RNF34 PPP1CA TLR3 TRADD TRAF1 LTBR BAX CRADD TNFRSF1A CTTN CASP9 DIABLO FGB FGFR1 PML CTNNA1 COL2A1 IL19 BID GPX1 GPER1 TGFB2 DELE1 DAXX ITGAV GSK3A ITM2B IL1B P2RX7 RAF1 MLLT11 PPP2R1A CX3CR1 TMC8 TNFRSF12A MOAP1 IL12A JAK2 PAK2 RIPK1 KRT18 STRADB DDX47 BCL2 AR ZSWIM2 BAG3 CAV1 SKIL NGF PELI3 TNFSF12 BMP5 SGPP1 PF4 STK3 TERT RBCK1 SFRP1 TNFRSF10A PSME3 FGF10 BEX3 DEDD2 CASP3 CD27 HMOX1 SMAD3 PIDD1 DAPK1 GFRAL GDNF HTRA2 WWOX HSPA1B TNFAIP3 G0S2 SCRT2 TMBIM1 GSK3B TGFBR1 AKT1 RB1CC1 AGT HGF HYAL2 MCL1 FASLG IL1A INHBA SFRP2 EYA3 FAIM2 BAD IL6R FOXO3 TIMP3 EYA2 SGK3 HIPK1 BCL2L10 PAK5 RFFL TRAF2 PTPRC FEM1B MAP2K5 FGFR3 DEPTOR SNAI2 CASP2 DAPK3 GATA1 FAS CX3CL1 FAF1 BCL2L2 TNFRSF4 DAB2IP BCL2L11 HTT ARHGEF2 PARK7 PEA15 TNFRSF10B ERBB3 DBH BLOC1S2 TGFB1 PDIA3 NF1 BOK IL2 SRPX EYA4 YAP1 STX4 FGG ICAM1 PDPK1 CSF2 SGMS1 GSTP1 CFLAR BRCA1 TNF ITM2C AGTR2 HMGB2 BMPR1B TCF7L2 GCLM PIK3R1 THBS1 HSPA1A LGALS3 FADD SH3RF1 CYLD KRT8 IGF1 PHIP EYA1 MAPK7 STK4 BAK1 RPS6KB1 GCLC PYCARD DCC IL7 BCL2A1 GABARAP SIAH2 SIVA1 NOS3 LMNA TNFSF10 ZMYND11 RNF41 CASP8AP2 ACVR1 NOL3 MADD BIRC6 PTEN RET ACVR1B MKNK2 NDUFA13 BCL2L1
Column: 12859_2018_2567_MOESM2_ESM.xlsx-Betweenness_centrality-Unnamed_0
Caption: Additional file **2**  Table S2. Values of betweenness centrality for gene network of extrinsic apoptotic signaling pathway filtered according to tissue-specific expression of genes. (XLSX 45 kb)

Paper: PMC6362586
